Paper: PMC7131892 (part 160 of 222)
Gene lists read by software from the paper's tables and supplementary files (Rummagene). Names were converted to human gene symbols, whatever the organism studied; row order is not kept.

Column: NIHMS1554664-supplement-Sup_DataSet_4.xlsx-GO_ALS_FB-Unnamed_24
Genes (235): ABL1, ACHE, ACOD1, ACVRL1, ADAM15, ADCY6, ADCY8, AGO3, ALDH2, ALKBH7, ALX1, AMIGO2, ANKMY2, ANKRD17, ANO8, APEX1, APOA1, APOA4, APOC3, ARAP1, ARCN1, ARL6, ARPC3, ATP11B, ATP6V0A4, AURKA, B4GALT1, BAG5, BIRC7, BMP2, BMP4, BNIP1, BNIP3, BRMS1, BST1, CACNB3, CAPN3, CAPZB, CASR, CAV1, CCL25, CCNE1, CDC45, CDK9, CDX1, CEACAM1, CHCHD3, CHEK2, CHIA, CHRND, COL16A1, COMT, COQ9, CPA3, CPS1, CRISPLD1, CRK, CSPG5, CTNNA1, DAAM1, DHCR24, DLG1, DNAJC7, DPP4, DYNLL2, EDN1, EIF2AK4, EP300, EPHX2, ERAP1, EXOC4, FAAP20, FAP, FBXW11, FERMT2, FGB, FGF21, FGF9, FLT3, FNTA, FOXA2, FOXF1, FOXO3, FXYD5, GABRB3, GAL, GNAI2, GPR161, GPX4, GTF3A, HDAC4, HDAC7, HEXB, HLTF, HMGB2, HMOX1, HOMER2, IGLL1, IL1RAP, IL23A, INHBE, INPP5K, IRF1, ISL1, KCNA5, KCNE3, KCNH4, KIF13A, KIF1A, KIRREL1, KLHL12, KPNA5, KRT1, LIPA, LRP1, LRP11, MAPKAPK3, MB, MCL1, MET, MMP8, MNAT1, MRAP2, MT3, MVK, MYOD1, NEK1, NFATC4, NFE2L2, NFKB1, NFKBID, NKX2-1, NMU, NOTCH1, NPPB, NSF, NTN1, NUDT7, NUP37, NUTF2, OLA1, ORC3, P2RY1, P2RY6, PEX19, PHF21A, PI4KB, PICK1, PIK3CG, PITX1, PLA2G10, PLA2G1B, PLAAT3, PLAT, PLD1, PLEK, PLEKHA5, PLOD3, PLTP, PLXNA2, PNPLA8, POLB, POM121L12, PPARGC1A, PRDM7, PRKAG3, PRKAR1A, PRKCZ, PRKD2, PSEN1, PSMA2, PTGS1, PTTG1IP, RAB3A, RABEP1, RASSF2, RBX1, RNF8, ROPN1, RPGRIP1L, RPS27A, SCFD1, SCYL1, SEC23A, SELP, SENP1, SLC11A2, SLC12A2, SLC12A4, SLC1A4, SLC24A1, SLC25A41, SLC25A42, SLC26A6, SLC32A1, SLC4A7, SLC6A15, SMAD3, SMPD4, SNAI1, SNAP23, SNCAIP, SOX18, SPIRE1, SRF, ST3GAL5, STC2, STXBP6, TANC1, TBC1D30, TCF3, THUMPD3, TIPIN, TNFRSF1A, TNFSF11, TOP2A, TOR1B, TP53INP1, TP63, TRH, TRPV5, UBB, UBC, VMP1, VPS33A, VPS4B, WAC, WASHC2C, WFIKKN1, WNT5A, XCL2, XYLT1, YBX3, ZDHHC19, ZP2

Column: NIHMS1554664-supplement-Sup_DataSet_4.xlsx-GO_ALS_FB-Unnamed_25
Genes (226): ABCC1, ABCC2, ABL1, ACSL5, ACTN2, ACTR5, ADCY3, ADCY5, ADD2, ADORA2A, ADRA1A, AKR1C2, APOC3, ARHGAP32, ARID1A, ASB2, ATF6, ATG7, ATP6V0A1, ATR, AURKA, AZIN2, BCL2, BNIP1, BPIFB2, CALHM1, CAPZA1, CARS2, CAV1, CDC6, CDK13, CDK15, CECR2, CERS5, CHST5, CISH, CNIH4, CORO1A, CREB1, CRY2, CXCL12, CYP27B1, CYP2D6, DAB2IP, DAZL, DEFB103B, DENND5A, DERL2, DHPS, DNM2, DTNBP1, EDN1, EFNA1, ELOC, EPS15, EXO5, EXOC3L1, EZR, FASN, FBN2, FGFR1, FGFR4, FGG, FMN2, FOXP1, FZD3, GABRP, GAL, GAPDH, GLI3, GOLGA5, GPR35, GPSM2, GTF3C4, GTSE1, GYS1, HAP1, HBM, HDAC3, HIKESHI, HIPK3, HM13, HSPA5, HSPB1, ID1, IGF1, IL1B, IL23A, INSL5, IQGAP3, IRF3, ITGB3, JCHAIN, KANK1, KCNH4, KCNK15, KIF11, KIF22, KLHL29, KMO, LAMB1, LARS1, LEFTY2, LGALS3, LNX1, LPO, MACROH2A1, MAP2K1, MAP3K5, MAP4K4, MAPK3, MCUR1, MDFIC, MEF2C, METTL16, MLH1, MMP2, MMRN1, MPV17L, MRE11, MTG2, MYADM, MYLK2, MYO1A, NAGLU, NAMPT, NAT10, NDUFB2, NECTIN2, NECTIN4, NFATC3, NFKBIA, NHERF1, NPHP3, NPR2, NSFL1C, NUCKS1, NUPR2, NXN, OGDH, OVOL2, P2RY6, PAX2, PDE4D, PIGB, PIH1D1, PIK3R2, PIP5K1A, PLA2G12B, PLA2G6, PLAAT3, PLAU, PLG, POLD1, PPARD, PPP2R1A, PRCP, PRKCG, PRKD1, PSMC1, PSMD3, PTGIS, PTGS2, RAB3GAP1, RAD51C, RANGAP1, RBCK1, RBM17, RGS14, RGS2, RHOA, ROCK1, RRAS, RTN4, SBNO2, SCG5, SEC23A, SEC24A, SEC61B, SENP1, SERPINE1, SFRP1, SIX1, SLC12A1, SLC1A1, SLC25A41, SLC38A7, SLC4A4, SLC4A8, SNX24, SNX33, SNX4, SPIRE1, SPRED2, SRF, SRSF1, ST6GALNAC5, STX1B, TACR1, TACR2, TBC1D32, TESC, THRA, TMEM87A, TNPO1, TOPORS, TOR1A, TRAM2, TRERF1, TRH, TRIP13, TULP3, UBR5, UGDH, USP37, VDAC3, VEGFA, VMP1, VPS53, WASL, WIPF1, WNT5A, WNT6, WRN, XBP1, XPA

Column: NIHMS1554664-supplement-Sup_DataSet_4.xlsx-GO_ALS_FB-Unnamed_26
Genes (226): ABCC3, ADIPOQ, ALDH1A2, ALDOA, ANKFY1, APBA1, APOA1, APOA4, AQP1, AQP9, ARHGAP32, ATF3, ATP1B2, ATP6V1B1, B4GALT2, B4GALT6, BACE2, BMP3, BMP7, BMPR1A, C1QBP, CACNG5, CASP8, CAV1, CAV3, CBARP, CBFB, CD44, CDC34, CDC50B, CDK5R1, CENPT, CENPX, CIZ1, CLEC16A, CNR1, COL5A3, CRAT, CRLS1, CRTC3, CXCL13, CYP2E1, DGCR8, DHX58, DHX9, DLD, DLG1, DNAJB9, DNM2, DNMT1, DSG2, DSTN, DUSP16, EDEM2, EDN1, EGF, EPB41L5, EVI2B, EXOC3, F12, F2RL3, FABP1, FBXO5, FBXW11, FGA, FGF10, FGFR1, FLOT2, FOXE1, FOXO3, FOXP1, FSCN1, FSCN2, GABARAP, GCN1, GDF1, GDF7, GEN1, GNAI1, GOLGA5, GOSR2, GPX4, GRB10, HAP1, HAS1, HBE1, HERPUD1, HIF1A, HIP1, HMOX1, HOOK3, HRH2, HSP90AA1, HSPA2, HSPD1, HYAL2, IFIH1, IL17F, IL1B, INSIG2, IRF3, ITCH, KBTBD7, KCNK1, KCNK17, KCNK6, KDM2B, KIF21A, KLRD1, KPNB1, LAMTOR3, LBP, LDHB, LEP, LGMN, LRP1, LRRK2, MAEA, MANBA, MAP1LC3A, MAP4K1, MAPT, MCOLN3, MDK, MEIOB, MRPL4, MVK, N4BP1, NARS2, NEDD4, NLRP2, NNAT, NPL, NR1H3, NR4A3, NUCB1, OPA1, P3H4, PAXX, PDCD6, PDE9A, PDGFRA, PDGFRB, PDPN, PEX19, PGF, PHLDB2, PICALM, PIK3C3, PIK3R1, PLA2G2C, PLA2G6, PLA2G7, PLLP, PPARG, PRDM15, PRDX2, PRDX5, PRKAA2, PROC, PSEN1, PTGDS, RAC1, RBFOX2, RELA, REN, RGMA, RGS4, RHOA, RNF24, RORA, RPS27A, RXFP4, SEC23B, SEH1L, SEMA5A, SERPINE1, SESN3, SFRP1, SFRP2, SFRP4, SIRT1, SIRT6, SIX4, SLC25A3, SLC27A5, SLC4A4, SLC9A1, SMC4, SNAP91, SNAPIN, SNX5, SPAG5, SPHK2, SPP1, SREBF1, SSC5D, ST3GAL4, ST6GALNAC1, ST8SIA2, STK3, STUB1, SUFU, SYT1, TBK1, TBX21, TCF3, TENM2, TGFB1, THADA, TICAM1, TIMP3, TNNT1, TOLLIP, TRPC4AP, UGT1A1, USH1G, VAMP4, VAMP8, VAV3, VDR, VPS26B, WAC, WDR48, WNT3A, ZDHHC16

Column: NIHMS1554664-supplement-Sup_DataSet_4.xlsx-GO_ALS_FB-Unnamed_27
Genes (222): ABAT, ABCC3, ABHD3, ACLY, ACTN2, ACTN4, ADCY9, ADIPOR1, AFP, AGO4, AGT, ALDH2, ALDH5A1, AMH, APBA1, APOA1, APOA5, APP, ARFGEF1, ATM, ATP1B2, ATP2B4, ATP6V0B, ATP8A1, BACE1, BCL11A, BET1, BMF, BMP3, BMP7, BRMS1, BST1, C5AR2, C7, C9orf72, CACNG4, CAPN3, CASP2, CATSPERG, CBFB, CCDC47, CCL2, CCN1, CCNK, CCT6A, CDC42, CDH17, CDK9, CDKN1B, CENPA, CHMP2A, CHST4, CIRBP, CITED2, CTCF, CTNNA3, CTSA, CTTN, CYB5B, CYBA, DCTN1, DDR2, DNAJA3, DNAJB1, DSC2, DSE, ENO1, EPS15, ETS1, FBXW7, FCN1, FCN3, FGB, FGF20, FGF22, FGFR3, FH, FKBP6, FOXE3, FOXO1, GBA2, GDF15, GDF6, GLI3, GNB3, GNLY, GPR35, GRB2, GRIA2, HBG1, HDAC4, HLTF, HMCN1, HSBP1, HSP90AA1, HSPA8, HSPB1, HUS1, ICAM1, ICE2, ID2, IPO11, IRF5, ITCH, ITGB5, JAK1, JPH1, KANK1, KIF16B, KLHDC9, KLHL3, KMT2A, LCE3B, LFNG, LIMA1, MAPK8, MAPT, MARK2, MBP, MEF2C, MEN1, MGLL, MME, MSH6, MTHFD1, MYRIP, NCALD, NECTIN2, NFATC4, NFE2L2, NKX2-5, NOG, NPY2R, NR1H3, NRP1, NXN, NXNL1, OSBPL8, OXA1L, P2RY6, PAX1, PAX2, PFN1, PHPT1, PI4K2A, PIAS1, PIGZ, PIK3CA, PIN1, PLA2G2C, PLA2G3, PLA2G4E, PLEKHH2, PLXNA1, PMVK, PPARD, PPARGC1A, PPP2R3C, PPP2R5C, PSMD11, PURB, RAB34, RAD51B, RANBP1, RARA, RECK, RETREG1, RHBDD3, RNF207, ROGDI, RPS19, RPS6KB1, RRAGA, RSAD2, RTN4, SDC1, SENP1, SERPINE2, SERPING1, SLC13A1, SLC1A3, SLC34A3, SLC67A1, SMAD7, SNAP29, SPOP, SRSF1, SSTR4, STMN1, STUB1, STX12, SYT1, TACR1, TACR2, TAF6, TBX5, TCF7, TENM4, TFAP2A, TGFB1, TMEM161A, TNFAIP2, TOP2B, TP53, TRAF2, TRAP1, TSPO2, TTBK1, UBB, UBC, UBE2B, VGF, VIL1, WARS1, WASHC5, WASL, WDR19, WFS1, WWC1, ZDHHC24, ZFYVE16, ZFYVE26

Column: NIHMS1554664-supplement-Sup_DataSet_4.xlsx-GO_ALS_FB-Unnamed_28
Genes (223): ABL1, ACOD1, ACVR1C, ADAM17, ADAMTS2, ADCY5, ADNP, ADRA2C, ALDH3A2, ALDH5A1, ALDOC, APOA4, AQP6, ARSB, ASS1, ATF3, ATG5, ATP1A1, B4GALT1, BCL2, BIN3, BMP4, CACNA1I, CACNB4, CALY, CAPZB, CASP9, CBLN1, CCK, CCS, CCT5, CD1D, CD226, CDK12, CERS2, CGB8, CHD5, CHKB, CHMP1A, CHRNA3, CIDEB, CLDN16, COL4A4, CREB1, CSGALNACT1, CTSL, CYP2J2, DEFB1, DLG1, DMBT1, DNAJB2, DPP6, DUSP22, EDN1, EDNRB, EFNA5, EIF2AK4, EIF4A3, EIF4G1, EPAS1, FA2H, FABP1, FBXO24, FGF18, FGF21, FGF4, FGFR3, FHOD1, FLCN, FN1, FOXP1, FZD9, GAL3ST1, GCNT2, GDF6, GNAS, GOSR1, GPAM, GRK4, GRXCR1, HAUS4, HAUS6, HBD, HBEGF, HDAC4, HMGCS1, HNF1A, HSD17B7, HSP90AA1, HSP90AB1, HSPA8, HSPB1, IDE, IFT122, IL1B, IL23A, INPP5E, IRAK3, JADE1, JAKMIP3, KCNA7, KCNK16, KDELR1, KEAP1, KIF3C, KLHL22, KLHL7, LAPTM4B, LRIG2, LRP1, LRP2, LRRK2, LTBR, LYZL1, MAP2K6, MAPK6, MARF1, MCM5, MELTF, MPPE1, MPV17L, MUC5B, MUS81, MYL2, MYLK, MYOD1, MZT1, NCK2, NDUFB7, NFKB2, NHERF2, NLK, NNT, NODAL, NOS1AP, NPM1, NPPC, OR51E2, PARK7, PFN2, PIH1D1, PIK3CD, PLA2G2A, PLA2G2F, PLA2G4E, PLOD3, POLR3F, POU2F2, POU2F3, PPARGC1A, PRDX2, PTN, PTPRN, PTRH2, RAB27B, RAC1, RAD51D, RANGRF, RBX1, REEP1, REM1, RFX4, RGS14, RGS2, RPL18A, RPS6KB1, SALL4, SCAP, SCCPDH, SCUBE1, SDHAF2, SEC61B, SEMA3A, SEPHS1, SFRP2, SIRT1, SIRT2, SLC1A3, SLC6A16, SLC9A1, SMC1B, SMURF2, SNAP25, SNX2, SOX30, SREBF1, SRF, SRI, STRA6, SYDE1, TACR1, TACR2, TAOK2, TBX1, TCF7, TCF7L2, TFRC, TGFB1, THBD, THUMPD3, TICAM1, TMCO1, TMOD2, TNNT1, TRA2B, TSHZ3, TYRP1, UBE2B, UBE2D4, UBR5, VAMP8, VPS26C, VPS35, VPS51, VTN, WFS1, WIPF3, WNK1, XBP1, XRCC4, ZC3H10, ZDHHC14, ZNF365

Column: NIHMS1554664-supplement-Sup_DataSet_4.xlsx-GO_ALS_FB-Unnamed_29
Genes (213): A4GALT, ABCC3, ABHD4, ACO2, ACVRL1, AGO2, ANKRD54, ANKS1B, AP2S1, APOL3, AQP2, ARL6, ATP2B4, ATP2C2, ATR, BMP7, BNIP3, BRAP, CASR, CAV1, CD1A, CDC6, CEACAM1, CLIC5, CNOT1, COA1, COL19A1, COPE, CORO1A, CPLANE2, CRB2, CTBP1, CYP27A1, DAGLA, DAPP1, DCLRE1C, DDX5, DEGS1, DHX9, DNAJC4, EDN1, EIF2A, EML6, EP300, ERBB3, ERCC2, EXOC3L4, F11, F2, FAF1, FAP, FBXL15, FGF23, FGFR1, FGFR3, FGFR4, FKBP1A, FURIN, FZR1, GAL, GCH1, GDF11, GHR, GHRL, GNAI2, GNE, GOLGA2, GOT1, GPI, GRHL2, GRID2, GRIK5, GRM7, GUCY1A1, H3-3A, HACD3, HAP1, HAUS1, HBB, HBEGF, HMGA2, HMGB1, HMGCR, HMOX1, HMOX2, HRG, HSPA8, HSPB1, HTT, HYAL1, IGF2BP1, IGFBP5, IL33R, INHBB, IRF4, ITGA8, JAG2, KCNK1, KEAP1, KLHL31, KLHL42, KMT2A, LAMC1, LBP, LEF1, LEFTY2, LMOD2, LTBR, MAGEL2, MAP2K4, MAPK14, MDFIC, MDM4, MED17, METTL21C, MLH3, MLX, MT3, MUL1, MYH7B, NAPB, NCAPD3, NCKAP1L, NDOR1, NFATC3, NHERF1, NODAL, NR1H2, NSF, NXNL1, OLFM2, OPRL1, OXT, PARD3, PARP2, PDE1B, PDE4B, PDGFRB, PHF13, PHLPP1, PITPNM1, PKN2, PLA2G2A, PLA2G2E, PLA2G4D, PLAAT3, PLK1, PLXNA2, PPARG, PPARGC1A, PROCA1, PSEN1, PSRC1, PTPN22, QRFP, RAB10, RAB27A, RAB34, REST, RGS2, RGS4, RIF1, RIMS4, RIPK3, RPGRIP1L, RPS6KA5, RPTOR, SAMTOR, SCN2A, SCN7A, SCP2, SEC22A, SETD6, SHH, SKP1, SLC27A1, SLC39A3, SLC4A11, SLC4A4, SMAD3, SNCAIP, SOCS2, SOX9, SRI, SRRM4, STAT3, STK25, STUB1, SUFU, SWAP70, TAB1, TARS2, TDG, TESC, TFRC, TGFBR2, TIMP3, TOMM40L, TOR2A, TXNRD2, UBB, UBE2R2, UGT2B10, UST, UXS1, VASN, VIPAS39, VTN, WIPI1, XBP1, XCL2, XRCC1, ZDHHC21

Column: NIHMS1554664-supplement-Sup_DataSet_4.xlsx-GO_ALS_FB-Unnamed_30
Genes (214): ACER3, ADCY1, ADD2, ADORA2A, AHSG, AKIRIN2, AMDHD2, ANXA2, AP1S1, APLP2, APOA1, ASF1B, ATP1B1, AURKA, AXL, BAG1, BBS4, BCL2, BCR, BMP10, BORA, BRCA2, CACNG7, CAND1, CAPN3, CCN2, CCN3, CCS, CCT3, CD1C, CDK1, CELA1, CLCN3, CLTCL1, COMMD6, CRYAB, CUL2, CYBRD1, CYP39A1, DBH, DEFB4A, DHX9, DLG1, DNAJA4, DNAJC5, DNM2, DPP4, DPYSL3, DSG2, DTNBP1, DYNLL1, EDEM2, EPHA8, EPHX2, ERBB2, ERCC6L2, FBLN1, FBXL15, FBXW7, FCGR2B, FOXO3, FOXP1, FRS2, FXYD3, GALNT7, GATA5, GDPD3, GNA15, GSS, HACE1, HBA2, HDGFL3, HIF1A, HMGCR, HOOK3, HOXA5, HTRA1, HYAL1, IFT54, IFT80, IGFBP1, INHBB, ISCU, ITGB6, KCNA7, KCND3, KIF5A, KLHDC7B, KNG1, KPNB1, KRT18, LACC1, LAPTM4B, LARP4B, LCP1, LCP2, LDLR, LDLRAD4, MAP2K4, MAPKAPK3, MBNL2, MEF2C, MICAL2, MIF, MIOS, MMP14, MMP9, MTOR, NAPG, NCAPD3, NCBP1, NDC80, NFE2L2, NFX1, NMU, NNT, NOS1, NOTCH1, NOX4, NPHP3, NUBP2, OSBPL8, P2RX4, PALS1, PARS2, PAX8, PDCD10, PDGFB, PDGFRB, PIK3C3, PIK3CA, PINK1, PITPNM2, PLA2G2E, PLA2G4B, PLB1, PLCG1, PLEKHH2, PNPLA8, POLE2, PPARG, PPP2CA, PPP2R1A, PRKAA1, PRKAA2, PRRX1, PSEN1, PTGIS, PTN, PTPN1, PTPN22, PTPRD, PTPRS, PYCARD, RAB6A, RAPGEF3, RBP2, RBX1, RELA, RGS13, RGS4, RP1, RYR1, S100A8, SCAP, SCYL2, SEPTIN1, SHANK2, SIRT5, SLC12A2, SLC12A9, SLC13A1, SLC16A6, SLC23A2, SLC39A1, SLCO1B3, ST3GAL4, STAC3, STC2, STK11, STK39, STX16, SYCP2L, SYNDIG1, SYT1, TAB1, TACR1, TBX21, TLR4, TMED2, TMEM97, TNFRSF1A, TNS1, TOMM20, TP53, TP63, TP73, TPMT, TRIM11, TRPM7, TSC2, TSPO, UBN1, UGCG, VAMP8, VEGFA, WIPI1, WNT1, XPC, XRCC2, XRCC3, ZBTB14, ZC3H15, ZDHHC13

Column: NIHMS1554664-supplement-Sup_DataSet_4.xlsx-GO_ALS_FB-Unnamed_31
Genes (211): AACS, ADCY5, ADRA1A, ATG10, ATG4D, ATP6V0D1, ATP6V1B1, ATP8A2, AVIL, B3GAT1, BCL10, BLM, BMP10, C1R, CADPS2, CAMK2N1, CAPZA1, CBLN1, CCAR2, CCKBR, CCL11, CCR2, CD1B, CDC14A, CDC50A, CDKN3, CDT1, CELF6, CHRNA3, CLASP1, COL16A1, CORIN, CSPG5, CSRNP1, CTNNA2, CTSV, CYP1B1, CYP3A5, DHODH, DLG1, DNAI1, DNM2, DOCK7, DTX2, DVL1, ECPAS, EDN1, EFNA1, EGFR, EIF2AK3, EPB41L3, EXOC1, EXTL2, EZR, F10, FANCF, FBXO11, FGF21, FGF9, FGFR4, FMN2, FOXP1, FSTL3, FXYD5, FYCO1, FZD3, GBP1, GDF9, GPAM, GRWD1, GSTK1, HDAC2, HDAC3, HELLS, HGFAC, HRG, HSPA2, HTT, HYAL1, ID2, IGFBP4, IL10, IL1B, IL2RA, INS, IRS1, JAML, KAT2B, KAT6A, KCNJ1, KCNN1, KDM2B, KLHL22, KLHL36, KLHL42, KLK14, KMT2A, LAG3, LAPTM4B, LARGE1, LDHA, LFNG, LGMN, LMO3, LPAR2, LRP10, LRP8, LRRN4, LTBR, MACF1, MAEA, MAP2K6, MAPK14, MAPKAPK3, MEIOC, MGST2, MLH1, MMP16, MSTN, MT3, MTPN, MUC1, MYH2, MYL2, NAPB, NFATC4, NFE2L2, NFKB2, NPC2, NPR1, NUFIP2, NUMA1, NUP88, OMA1, OPA1, ORMDL1, P2RX4, PANX1, PCYOX1L, PDCL2, PDGFRB, PIAS4, PIK3CD, PITPNM1, PKP4, PLA2G4B, POLK, PPP3CA, PRKAA1, PRKCQ, PROCA1, PROS1, PROX1, PSMC3, PTCH2, PTGR3, PTK6, RBP1, RIPK1, RPS6KA2, RPS6KA5, RUFY1, SDHB, SEC23IP, SEH1L, SEMA5A, SFMBT2, SFRP4, SIX1, SLC26A4, SLC9A1, SLC9A3, SLCO1A2, SLIT2, SMAD3, SMPD3, SNPH, SNRNP70, SNX13, SPC25, SRC, SREBF1, STK10, STK25, STX6, SYNJ2, TBX6, TCL1A, TESC, TFAP2C, TLCD3B, TLL2, TLR2, TMED10, TNFRSF9, TNIP1, TOR1A, TP53BP1, TRIM72, TXNRD2, UBE2R2, UBE2S, UNC13A, UNC45A, VAMP3, VPS35, WNT5A, WRN, ZC3H8, ZDHHC22, ZFYVE26

Column: NIHMS1554664-supplement-Sup_DataSet_4.xlsx-GO_ALS_FB-Unnamed_32
Genes (206): ABCC6, ACTR1B, ADAM17, ADCY5, ADD1, ALX3, AMBP, ANK2, ANXA4, AP1M1, AP3D1, AP5M1, APEX1, APLNR, APOA1, APOB, ARID5B, ARPC1B, ATAD1, ATP23, B4GALNT1, BAX, BDP1, BMP8A, BRAP, C1QBP, CACNB1, CACTIN, CASP1, CAV1, CCL19, CCN2, CCR2, CD1E, CDC23, CDK9, CDKN1A, CERS3, CHRD, CHRNA3, CILP, CLTC, CNR1, CREB1, CSPG5, CUL2, CYBA, CYP2C9, DBH, DNAJB14, DNM1, DNM1L, DRD2, EEF2K, ESRP2, ESRRB, FANCA, FGF20, FGF21, FGFR3, G3BP2, GAL, GALNT18, GJC1, GLRB, GMPR, GNAI2, GNLY, GNPDA2, GOLGB1, GORAB, GOSR2, GP1BA, GRHPR, GSKIP, GSTK1, HBA2, HGSNAT, HPSE, HSD11B2, HSF1, HSPD1, HTR1B, HTRA2, HYAL2, ICAM1, IDH3B, IFI16, IGSF9B, IL1B, IL33, IL4, INSM1, ITGA5, ITGAV, ITGB2, IVNS1ABP, KAT2B, KCNS2, KICS2, KIF14, KLF4, KPNA2, LDLR, LIF, LMOD2, MAN2A1, MAP1B, MAPK3, MAPT, MDH2, METTL21C, METTL2B, MFN2, MICAL1, MIS12, MMP13, MSGN1, MUL1, MYH9, MYO5A, NCAPH, NCF2, NCK1, NDC80, NHERF1, NNAT, NPHS2, NR4A3, OAZ1, ONECUT1, OPA1, OXCT1, P2RX3, P2RX4, PAFAH1B2, PCSK5, PEA15, PERP, PFKP, PICALM, PIK3CD, PLA2G15, PLSCR4, PM20D1, PPARGC1A, PPP2CA, PPT1, PRDM15, PRDX1, PRKAA2, PRKACA, PROZ, PRSS12, PSMC3IP, PTN, PTPN23, RAB21, RAB7A, RAD54L, RALB, RANGAP1, RASSF2, RCOR1, RGS4, RHOC, RPA3, RTN4, SAP18, SCN1B, SDC1, SERPING1, SFRP1, SIPA1L1, SLC15A1, SLC1A2, SLC26A3, SLC9A1, SMO, SMURF2, SNAP25, SNRNP70, SPOPL, SYT17, TBX21, TERF1, TGFB2, TGFBR2, TGFBRAP1, TIRAP, TP73, TRIM8, TRIP13, TXNRD1, TYRO3, UNC45B, UNG, USF3, VMA12, WNT1, YY1, ZC3HC1, ZDHHC20, ZFYVE26, ZPR1, ZW10

Column: NIHMS1554664-supplement-Sup_DataSet_4.xlsx-GO_ALS_FB-Unnamed_33
Genes (205): ABCC6, ADAM10, ADAM8, ADCY6, AKR1D1, ALDH1B1, ANKRD53, AREG, ARG1, ARHGEF7, ATF4, ATF6, ATP9A, AURKA, B4GALNT2, BAIAP2L2, BCR, BLOC1S6, BRAF, CAMKMT, CARD8, CCT2, CD209, CDC14B, CDK19, CHRNA3, CHRNB4, CIZ1, CLEC3B, CMTM6, COPS5, CPNE1, CPT1A, CPT1C, CUBN, CYP19A1, CYP2C8, DAP, DCLRE1A, DCP2, DEFB4B, DLST, DPM2, DRD3, DRD4, DUOX1, DYRK1A, EDEM2, EDN3, EFNA4, EFR3B, EGF, EGFR, EPB41L3, EPM2A, EPO, EZR, F5, FABP1, FASLG, FBXW7, FERMT3, FGF14, FHL2, FOXP1, FZD7, GBP1, GDF3, GDF9, GLI2, GLUL, GOLIM4, GOLPH3, GPAM, GPX3, GRB2, GRXCR1, GSTK1, GYS2, HDAC4, HOXD13, HRH2, HSPD1, HTR1B, INHBA, INHBE, ITGA4, ITGA6, ITGB2, JUN, KCNJ6, KCNN2, KLF4, KLHL8, KPNA7, LBP, LMAN1, LYZL1, MAEA, MAPK8IP3, MEF2C, MESP1, MRPL51, MTTP, MYO5A, NAPG, NCAN, NDEL1, NFKBIA, NGF, NODAL, NOG, NOX4, NR1H2, NRP1, NRP2, NRXN2, NSF, NUP107, NUP50, OGDH, ONECUT2, P2RX7, PAK1, PARP9, PECR, PFN2, PHACTR3, PHGDH, PHPT1, PIGS, PIK3C3, PKM, PLA2G4C, PLA2G4F, PLAU, PLCG2, PMPCB, PMVK, PNMT, POLR2K, POLR3A, PPP1R15B, PPP1R1B, PRKACA, PRM2, PROC, PSMD14, PTK6, PTN, RBBP8, RBM4, REST, RHBDD3, RNF152, RPS27A, RUNX2, RYR1, SAMD8, SCARB1, SCP2, SDC1, SELP, SFRP1, SGTA, SH3GL2, SLC25A4, SLC4A11, SMC4, SMURF2, SPON2, STAT3, STIM2, STUB1, STX1A, SWSAP1, TBX15, TCF15, TGFB1, THPO, THRAP3, TMPRSS6, TNFAIP1, TNFAIP3, TNFSF11, TNKS, TOP2A, TOP2B, TP63, TRAF4, TRIB3, TRMT61A, TRPC7, UBB, UBE2S, UBTF, UBXN6, VAMP1, VAV3, VCAM1, VILL, VRK1, WAC, WEE2, ZDHHC23

Column: NIHMS1554664-supplement-Sup_DataSet_4.xlsx-GO_ALS_FB-Unnamed_34
Genes (197): ABCD3, ABHD17B, ADD2, ADGRL1, ADRA1A, ALDOA, ANGPT4, ANK3, ANXA2, AOX1, ARHGEF7, ATP1A1, ATP6V1F, B4GALT2, B4GALT3, BCAN, BIRC5, CADM3, CASC3, CAT, CAV1, CCL13, CCNA1, CD40, CDC25C, CDKN2C, CEBPA, CELF5, CHAT, CHGB, CIDEA, COBL, CPEB3, CPT1A, CTSD, CYP1A1, CYP2C18, DACT3, DECR2, DHX29, DIDO1, DNAJC7, DNM2, DRD4, DUOX2, DUS2, EDN2, EFNA4-EFNA3, EGR1, EIF2AK4, EPB41L1, EZH2, FANCG, FBXL19, FBXW7, FCN2, FERMT2, FGF10, FN3K, FNTA, FOLR1, FOXO3, FOXP1, FURIN, G2E3, G6PC1, GABRP, GAK, GALNT3, GCNT2, GLIS2, GNAS, GRHL2, GTF3C5, GZMB, HBB, HNRNPU, HOOK3, HOXD3, IFI16, IGFBP5, IGSF9B, IKZF5, INHBA, IRS2, ITGAV, JAML, KCNAB2, KCNT1, KLHL22, KLHL3, KPNA1, KPNA4, KPTN, KSR1, LAMA5, LEFTY2, LIG4, LRP1, LY96, MAPKAPK2, MAPKAPK5, MELTF, METTL21A, MMP14, MRAP2, MRPL18, MSX1, MTMR2, MYO1A, NAA60, NAPA, NDFIP1, NFE2L2, NME5, NOS1AP, NPM2, NPPA, NR1D2, NUCKS1, NUP188, OGDH, OSBPL8, P2RX7, PDCD6, PGF, PIGM, PKN1, PLA2G1B, PMAIP1, PPARGC1A, PPP3CA, PRKAR1A, PRKAR1B, PRKD1, PRKD2, PSEN1, PSME1, PTGS2, PTPRN, PTPRU, RAB3GAP1, RAB5A, RAB7A, RAC1, RAD51C, RGCC, RGS14, RIC1, RNF207, RNF43, RPH3A, RPN2, SDC1, SEC24A, SEC31B, SERP1, SERPINB2, SERPINE2, SETDB1, SGK3, SGTA, SHBG, SIRT6, SKIL, SLC23A2, SLCO1B3, SMAD3, SNAP25, SNIP1, SP1, SPACA3, ST8SIA2, STX11, TAB2, TAX1BP1, TF, TGFB1, TGFB2, TIA1, TMOD1, TMPRSS3, TNKS, TP73, TRIM28, TRIM32, TRPM8, TXNRD1, UBE2U, UBE4A, UBXN2A, VIL1, WNT2B, ZBTB7B, ZDHHC17, ZFYVE27, ZW10

Column: NIHMS1554664-supplement-Sup_DataSet_4.xlsx-GO_ALS_FB-Unnamed_35
Genes (193): AAMP, ABCC9, ABL1, ACO1, ACOD1, ACTA1, ACTN4, ACVR1B, ADGRL1, AFG3L2, AGO4, AGR2, AGT, AHI1, AKAP6, AKT1, AMPH, AP1M1, APOA5, APOL1, ARL6, ARRB2, ATAD1, ATF3, ATP1A1, ATP8B1, AXL, B3GAT2, B4GALT6, BAX, BMP4, BNIP3, BOK, C1QTNF3, CAMK2A, CAND1, CANX, CAT, CBLN4, CCL27, CCSAP, CDC23, CDC25B, CDKN1B, CENPA, CENPK, CLIC5, CNTNAP1, COPS5, COPZ1, CPNE6, CREM, CTNND2, CTSK, CYP1A2, CYP27B1, DAND5, DCHS1, DLG1, DNAJC3, DNM2, DONSON, DUS1L, EBF4, EGF, EPHA8, EPHX2, ERP29, EZH2, FBXL4, FBXO31, FGF3, FXYD5, GABARAP, GAK, GDF7, GLI2, GOLGA7, GPR137B, GPX3, GSK3B, HMGB2, HPN, HRC, HSP90AB1, HTR2B, ID2, IDH1, IFNK, IL1B, INO80, JPH1, KAT2A, KCNJ9, KLHL22, KLHL35, KLHL5, KPNA5, KRAS, LBP, LGMN, LHX2, LRP6, LYN, MAGOH, MAML1, MAP3K5, MCOLN3, MEX3C, MOB4, MT3, MYO1G, MYOT, NANP, NDUFC1, NEDD4, NEURL1, NFE2L2, NGF, NHEJ1, NKX3-1, NOS1, NPC2, NPPB, NR4A3, NUP153, OSBPL2, OSBPL9, PARD6A, PCSK9, PDCD10, PDE2A, PES1, PICALM, PIGK, PIGS, PIK3CA, PLA2G4A, PLAAT3, PLAC8, POLR3A, PPARG, PPARGC1A, PRKAR1A, PRKAR1B, PRMT1, PRSS12, PTCH1, PTPRE, RAB3A, RANBP1, RDX, RIC1, RNF4, RPE65, RPS12, RSPO3, S100A12, SDR42E2, SEC24A, SEPTIN2, SIRT1, SLC16A10, SLC7A8, SLC8B1, SMAD2, SMAD3, SMO, SMYD2, SNAP23, SNCA, SPACA3, SPTLC1, ST6GALNAC6, STX6, TGFB1, THOC1, TIPARP, TLR3, TNFAIP3, TNP2, TRIM13, TRIM32, TTN, TUBB2B, TYRO3, UBA52, VEGFC, WDR19, WNT9B, XPNPEP3, YPEL3, ZDHHC11

Column: NIHMS1554664-supplement-Sup_DataSet_4.xlsx-GO_ALS_FB-Unnamed_36
Genes (190): ABCC1, ABI1, ABTB3, ACTN1, ADAM15, ADM, ADNP, ADORA1, ADORA2A, ADRA1A, AGT, AKT1, AKT2, ALOX5AP, ANGPTL3, APOA1, APOA4, APOC3, AQP1, ARHGDIB, ARRB1, ASF1A, ASIC2, ATP11B, ATP1B3, AURKA, B3GALT2, BCAP29, BMP4, BMP8A, CACNG7, CAV1, CDK10, CECR2, CERS4, CGA, CLSTN3, CNGB1, CNP, CTTN, CXCL5, CYRIB, DBF4B, DHDDS, DOCK4, DPAGT1, DVL1, DYNLT2, DYRK1A, EDN1, EPAS1, EPB41L3, EPO, ESPL1, EVI5L, EZR, F5, FADD, FASLG, FBXL19, FECH, FGF12, FGL2, FMOD, FOXA1, FOXA2, GJA1, GLRB, GNAI2, GNB1, GRIK5, GSPT1, GTF3C6, HADH, HARS1, HBB, HERPUD2, HIKESHI, HIVEP1, HJURP, HPN, HS3ST2, HSP90AB1, HSP90B1, HSPA8, HSPH1, HYAL1, ICAM1, IL11RA, IL17RB, IL1B, IL7R, INCA1, INPP5K, IPO9, ITGA4, JAK2, KIF3B, KL, KLHL1, KLKB1, KMO, LAMA5, LRRC17, LRRC52, LRSAM1, LZTS3, MAEA, MAP2K1, MAP4K4, MAP9, MAPK3, MAPRE3, MARK2, MEF2D, METRNL, METTL21A, MIS12, MLIP, MMP15, MRPS27, MYRIP, NAGK, NAGLU, NCKAP1L, NIPBL, NMT2, NSG2, ONECUT2, P3H2, PAG1, PAXX, PCNA, PICALM, PIGM, PIK3R4, PITPNM2, PLA2G4A, PLA2G6, PLD1, PPARGC1A, PSMD3, PTGES2, RAC1, RANGAP1, RARA, RBFOX3, RBPJ, RGCC, RPL27, RPS6KB1, SCAP, SDR42E1, SEC24A, SELENOF, SEMA7A, SFRP4, SH2D3A, SH3GL1, SH3GL2, SIRT1, SIRT4, SKP1, SLC17A6, SLC9A1, SLX4, SMURF1, SNAI1, SNCA, SPTBN5, STAT6, STC2, STX17, STX8, SULF1, TBX5, TCF7L2, TOP3B, TRAPPC6B, TREM2, TRPM4, TRRAP, ULK2, UMOD, UXS1, WFS1, WNT9B, XBP1, XRCC5, ZDHHC18

Column: NIHMS1554664-supplement-Sup_DataSet_4.xlsx-GO_ALS_FB-Unnamed_37
Genes (181): ACLY, ACTN2, ACTR2, ADAM17, ADCYAP1, AHSG, ALB, ALCAM, AP1B1, APOA1, ARFGAP3, ARRB2, ATP10B, ATP1A1, ATP2B1, AVP, AVPR1A, BACH1, BIRC5, BMP3, CAMK2G, CASP9, CBFA2T3, CCL22, CCL25, CD2, CDK6, CENPM, CFHR4, CHKA, CHMP6, CHST2, CHST3, CHSY1, CLCN2, CLCN7, CNGB1, CNOT3, CREM, CSPG5, CTTN, CXCL8, DAP, DLD, DOP1A, ECE1, EIF4G1, ENTPD5, EP400, ESR2, FBXL5, FBXO5, FBXW7, FOXF2, FOXO1, GABARAP, GALNT3, GCH1, GDF3, GLUL, HBG1, HBZ, HIF1A, HRG, HSP90AB1, IL10RA, IL1B, IL4R, KCNA1, KCND3, KCTD17, KIF24, KLHL22, KPNA3, LAMTOR1, LDB3, LIMK2, LUM, MAPK1, MAPT, MARK2, MEF2D, MEPCE, MFN2, MLKL, MPV17L, MTMR2, MTTP, MYOT, MZF1, NEURL1, NPM1, NTN4, NTRK3, NUP85, OPTN, P2RX1, PALM, PARP4, PEG10, PF4, PGM5, PHOX2B, PI4KA, PITPNM3, PLA2G2C, PLA2G2D, PLK1, PLPP1, PLPP6, POLR3D, POLR3K, POP7, POSTN, PPP1R15A, PPP1R1B, PPP1R9B, PRKCD, PRMT1, PTGES, PTN, PTPRA, PYURF, REN, RIF1, RNF8, ROR2, SACS, SAR1A, SCN1B, SCUBE3, SDC4, SELP, SENP2, SEPTIN2, SERPINF2, SGPL1, SH3GLB1, SHH, SIRT1, SLC26A4, SLC2A8, SLC35D3, SNAP23, SNAPIN, SOD1, SORD, SOX9, SPX, SREBF1, STAT5A, STK10, STK25, STK3, STX1A, STX7, SUFU, TBR1, TCF7L1, TF, TFAP4, TGFBR2, TMEM190, TMEM59, TMOD3, TNFAIP3, TOP1, TP53INP2, TP63, TRAF3IP2, TRAP1, TRPM7, TRPV4, UBE4A, USP10, VAMP1, VIL1, XRCC6, YIPF1, ZDHHC11B, ZDHHC7

Column: NIHMS1554664-supplement-Sup_DataSet_4.xlsx-GO_ALS_FB-Unnamed_38
Genes (175): ABCD3, ABCG2, ABCG8, ACTR10, ADCY3, ADNP2, ADORA2A, AGT, ALDH5A1, ANKRD11, ANKRD13C, AREG, ARHGDIA, ARSA, ATG5, ATPSCKMT, AURKA, B4GALT2, BCR, BMP8A, BNIP3, CASP2, CAV1, CAV2, CCDC63, CCL17, CCNE1, CD14, CDKN1B, CEACAM1, CHID1, CKAP4, CNIH3, COBL, COL1A1, COL9A3, CSPP1, DAB2, DALRD3, DAO, DMC1, DSP, E2F7, EIF2AK3, EIF2S1, EIF4G1, ESR1, EZR, FADD, FADS1, FBXW7, FOXO3, FZD7, GAK, GDNF, GLYR1, GNAS, GPHRA, GSN, HACE1, HBD, HEY2, HP1BP3, HS3ST3B1, HSPA14, IL2RA, INPP5K, INSIG2, ITCH, ITGA7, ITGB2, IVNS1ABP, JAM3, KCNIP3, KCNS3, KDR, KERA, KIF17, KL, KLHL40, KRAS, LGMN, LILRB4, LRRC39, MAP3K13, MAPK15, MAPK3, MAPT, MDM2, MEF2C, MEN1, MMP3, MPP7, MPPE1, MR1, MSH2, MT3, MTHFD1, MTR, MYB, MYOD1, NECTIN1, NIPBL, OMD, P2RX6, PAK1, PCBP4, PFN1, PHF2, PIK3IP1, PLA2G4E, PLS1, POLR2H, PPARGC1A, PPBP, PRDM14, PRKACA, PRSS33, PSD, PSEN1, PTGS2, PTPN22, PVR, PXDN, RACK1, RAPGEF4, RASD2, RBX1, RHOA, RNF207, RORC, RPAIN, RPS15, SCAP, SCARF1, SCNN1A, SCNN1G, SEC24B, SERPINE2, SGK1, SGMS2, SH3D19, SIRT1, SLC12A3, SLC25A27, SLC26A3, SLC6A2, SMAGP, SNAP47, SNCA, SSR1, STING1, STX1B, STX2, SYCP3, SYT2, TACR2, TBP, TCF7, TFAP2E, TIAM1, TRIM37, TTK, TTR, TULP3, UBE2B, UGCG, USP39, VAV1, XBP1, YY1, ZBTB46, ZEB2, ZSWIM2, ZSWIM7

Column: NIHMS1554664-supplement-Sup_DataSet_4.xlsx-GO_ALS_FB-Unnamed_39
Genes (172): A1CF, ABCA12, ABCA7, ABLIM1, ACSS2, ACTR2, ADAM11, ADAM8, ADGB, AGAP3, AGT, AHNAK, AKIRIN2, ALDH8A1, ANKRD23, ANKS1B, AP1AR, APH1A, APOA2, ARHGEF7, ASB2, ATP2A2, ATP2B1, B4GALT6, BOK, BRCA2, CAPRIN2, CBFB, CDH2, CDK3, CDK4, CDT1, CEACAM1, CEP97, CERK, CHMP5, CHPT1, CHRNB4, CHST6, CLIC5, CLTA, CPLX2, CRABP2, CTSC, CYP2U1, DDB2, DERL1, DLG5, DMRT2, DNAJB9, DNM1L, DNMT3A, EDNRB, EGFR, EP300, ERCC2, ERO1A, ETS1, EXD2, FCGR2A, FGF9, FGG, FOXO3, GAB1, GDF6, GNAI2, GNB1, GNS, GOLGA7B, GTF2H2, HACD3, HAP1, HGS, HSPA8, ICE1, IDUA, IFIT1, IFT52, IL1B, IL2RA, KANK1, KAT2A, KCND3, KLHL10, KLHL12, LAMTOR3, LDLR, MAD2L2, MAP2K1, MAP3K20, MDK, MED13, MEN1, MERTK, MESD, MIS18BP1, MRPL37, MYD88, NDFIP1, NFATC4, NKX3-1, NNT, NOS1, NPC2, NR4A3, NUTF2, OPA1, PALM, PATZ1, PAX2, PCSK6, PDCL, PDGFB, PF4, PGAP2, PICK1, PIK3CD, PLA2G2A, PMP2, PRICKLE1, PRKDC, PRMT2, PTPN22, RAB10, RAD1, RANGRF, RGS14, RNF13, RNF24, RNF8, RPA3, SAXO1, SBF1, SCNN1B, SEC23A, SENP6, SFRP1, SH3D19, SHC2, SHOX2, SHPK, SIRT1, SIRT3, SLC16A7, SLC17A6, SLC17A7, SLC24A1, SMAD3, SMPD1, SNAP29, SOX15, SRI, SUN2, SYT4, TBCK, TGFB1, THADA, TM7SF3, TNFSF11, TOPORS, TPM1, TPX2, TRIM32, TSEN54, TWF1, USP10, VIL1, WDFY1, WIF1, WIPI2, WNT11, WNT2

Column: NIHMS1554664-supplement-Sup_DataSet_4.xlsx-GO_ALS_FB-Unnamed_40
Genes (169): ABL1, ACOT11, ADM, AKAP6, AKT1, ALOX15, ANXA2, AP3D1, APOL1, ARG2, ARL2BP, ATF6, ATP1A1, ATP6V1G1, B4GALT2, BCDIN3D, CCAR2, CCL11, CCL24, CCN3, CCNB1IP1, CCT8L2, CD40, CD59, CDC37, CDKN1B, CGA, CHD7, CHMP1A, CLCN2, CLSPN, CRHR1, CTSC, CUL2, CUX2, CX3CR1, CYP20A1, DBNL, DEGS2, DLG1, DNAJB1, DYNC1H1, EIF4A3, EP300, EPS8, EREG, ERN2, ETS1, F12, FABP3, FBXL4, FBXW7, FGA, FGFR1, FLNC, FOLR1, FURIN, FZD9, GIPC1, GLRB, GOLGA4, GPD2, GPHRA, GRHPR, HAUS3, HMCN1, HNRNPK, HPN, HSPB1, HTR1B, ITGB1BP1, ITGB2, KARS1, KCNJ10, KIF3B, KLF4, KLHL21, KLRC2, LAMTOR1, LPCAT3, LRRK2, LTBR, LZTS3, MACROH2A1, MAPT, MAVS, MDM2, METTL2B, MIGA2, MISP, MMP14, MYC, MYO10, NCAN, NEFH, NFATC2, NKD1, NODAL, NPC2, NPR1, NR3C2, OPTN, OTOF, P3H4, PARP1, PCSK9, PDGFB, PEDS1-UBE2V1, PGLYRP3, PICALM, PIGF, PIGH, PIP5K1A, PLA2G2E, PLAT, PLCG2, PPP1R16B, PTPN2, PTPN22, PTPN23, PTPRC, PTRHD1, PYCARD, RANGAP1, RARA, RB1, REG3A, RELA, RFX4, RIGI, RIMS4, RORA, RXYLT1, SALL4, SCGB1A1, SEH1L, SERP1, SHC3, SIAH3, SIX2, SLC34A1, SLC5A5, SLC7A8, SLC9A1, SLFN11, SLIRP, SNAPC3, SNX10, SRI, STIM2, STUB1, SYT17, TCAP, TEK, TELO2, TEX264, TMEM204, TMF1, TMOD2, TNFSF11, TNKS, TP73, TRIM32, TRPM5, UAP1L1, VTI1A, WFS1, WNT5A, ZDHHC5

Column: NIHMS1554664-supplement-Sup_DataSet_4.xlsx-GO_ALS_FB-Unnamed_41
Genes (168): ABCC4, ABCG5, ACHE, ACLY, ACTR2, ACVR1B, ADAM15, ADAMTS4, ADORA1, ADRA1A, AGT, ALG2, APCS, APP, ARFGAP1, ATG16L1, ATP8A1, AXL, B4GALT6, BIRC7, BMP5, BMP7, BOK, CAV3, CBL, CCNB1IP1, CCNE2, CDK4, CENPA, CHST11, CLTC, COL20A1, CUL9, CXCL12, CXCR2, CYB5R4, CYP11B2, DCTN1, DHX36, DMRTC2, DNAJC2, DNAJC5, DNM2, DRC4, DRD2, EGFR, EPX, FABP3, FBXO32, FBXW7, FGB, FGFR1, FMNL1, FOXC2, GAL3ST2, GALNT12, GFPT1, GLUD1, GNB1, GPLD1, HELLS, HPGDS, HPN, HTR2A, HTT, IGF2, IL18, IL33, JAM3, KCNIP3, KCNK15, KCTD13, LAMTOR1, LRP1, MALT1, MAP3K5, MAPKAPK5, MDFI, MDFIC, MLC1, MSH2, MSTN, MTERF4, MTMR3, MTTP, NDUFS7, NEDD4, NEDD9, NODAL, NOTCH3, NRCAM, NSD1, ORMDL3, PALB2, PALLD, PEF1, PERP, PICK1, PIK3R1, PIK3R2, PIK3R4, PLA2G12A, PLA2G4B, PLCG1, PLEKHA1, PLEKHH2, PPARG, PPARGC1A, PPT1, PROM2, PSMD14, PTPRC, PYCARD, RAB11FIP3, RAB3GAP1, RARG, RASSF2, RBPMS, RDH10, RFX3, RHOQ, RIPK2, RNF114, RORC, SCAMP1, SDF2, SELP, SFRP1, SGTA, SHC1, SIX4, SLC16A8, SLC1A1, SLC35D2, SLC6A15, SLC9A4, SLIT2, SMPD3, SNAPC4, SNX5, SORL1, SPTLC2, STAT3, STOML1, STX18, SYT8, TBC1D20, TCFL5, TMED2, TMEM135, TMOD2, TNIP1, TOP2A, TPI1, TRAF4, TRIB3, TRIM71, TSEN15, TSPAN4, TSPO, UGT1A1, VAV3, WDR77, WIPI2, WNT5A, WNT9B, WWC2, XPA

Column: NIHMS1554664-supplement-Sup_DataSet_4.xlsx-GO_ALS_FB-Unnamed_42
Genes (164): ABCC4, ABCG8, ABL1, ACTN4, ADAM17, ADM, AFTPH, AGXT, ALDH3B2, ALG5, APEX1, APOA2, APOL3, APP, ARRB2, ASIC4, ATP2B1, ATR, B4GALT1, B4GALT4, BCAN, BCHE, BMP4, BMPR1A, BRINP2, CADM2, CAMK1D, CASC3, CAT, CAV1, CD36, CDHR2, CERS6, CHD5, CHSY1, COL8A1, COQ10B, CRH, CTSH, CXCL10, CYLD, CYP19A1, CYP4F2, DAAM1, DAB2IP, DAGLB, DAP, DBNL, DGKQ, DMTN, DNAJB14, DNAJC3, DNMT3L, DOC2A, DRD3, DYNLL2, E2F1, EDN1, EIF4G1, ERBIN, FGF9, GCN1, GIPC1, GRID2, GRIN2A, GRIN3B, GRK4, H3-3B, HES1, HES7, HIP1, HRH3, HSPG2, IDH1, IGF1R, IL10, INHBB, KCNA1, KCNK17, KLF5, KLHDC8A, LAPTM4A, LILRA2, MAPK3, MAPT, ME3, MEGF8, MIB1, MMP2, MPPE1, MRPS2, MYC, NFE2L2, NHERF1, NOG, NTRK2, NUP62, NUS1, OC90, OGA, OVGP1, PAK1, PALLD, PCSK9, PGF, PGR, PIGH, PIGU, PLCB4, PMPCB, POLR3K, PPP2R2D, PRKAA2, PRKACB, PRKCZ, PTK7, PTPN1, PTPN11, RAC1, RAD54L, RANBP6, RB1, RBCK1, REC8, RNF135, RNF24, RNF8, RPH3A, SCPEP1, SCUBE1, SEMA6D, SERPINF2, SFRP1, SH3RF1, SKP1, SLC10A1, SLC1A2, SLC5A1, SLC6A4, SLC9A9, SMAD2, SMAD7, SMURF1, SNAI1, SRSF6, STC1, STK11, STXBP3, TGFB2, TICAM2, TLR6, TNNI1, TOR1B, TRMT61A, TRPM3, TSPAN2, TTK, TYW1, UNC13D, VAMP5, WDR91, ZNF143, ZPR1, ZW10
